Paper: PMC11071368
Source: Rummagene, which extracts columns of genes from supplementary tables. Genes are given as human symbols even where the study used another organism, and not in the table's order.

Column: media-1.pdf-0-Unnamed_0
Genes (6): HSPA5, HNRNPM, ACACA, HSPA8, RPL11, DYNLL1

Column: media-1.pdf-0-Unnamed_2
Genes (6): HSPA5, HNRNPM, MCCC2, HSPA1B, ACACA, DYNLL1
